Paper: PMC4067568
Gene lists read by software from the paper's tables and supplementary files (Rummagene). Names were converted to human gene symbols, whatever the organism studied; row order is not kept.

Column: fgene-05-00177.nxml--KD
Caption: networks are inferred in combination with the two human tumor data sets. In Table **3**  Best single prior source across three large colorectal cancer data sets (kd for knock-down experiments in colorectal cancer cell lines, expO and jorissen for large human colon tumor data) when combined with microarray gene expression data (prior weight w = 0.5)CDK5HRASMAP2K1MAP2K2MAPK1MAPK3NGFRRAF1
Genes (8): CDK5, NGFR, MAPK3, HRAS, RAF1, MAP2K2, MAP2K1, MAPK1
